Paper: PMC13012037
Gene lists read by software from the paper's tables and supplementary files (Rummagene). Names were converted to human gene symbols, whatever the organism studied; row order is not kept.

Column: pnas.2530022123.sapp.pdf-7-Gene_name
Genes (9): ABTB2 BDKRB2 CR1L CXCL3 IL1B IL6 LIF MTMR7 SMCO3
